Paper: PMC8373859
Source: Rummagene, which extracts columns of genes from supplementary tables. Genes are given as human symbols even where the study used another organism, and not in the table's order.

Column: 41598_2021_Article_96340.nxml--TCGA-RPPA
Caption: We assessed the link between survival and the expression of 6**3**  Protein markers with validated prognostic value in breast cancer when assessing the correlation between expression level and overall survival (A) and relapse-free survival (B). Bold: significant at p < 0.05SymbolESR1PGRHER2HER2_pY1248ARBCL2KRT8KRT18KRT5KRT6AKRT6BKRT17CDH1CLDN3YBX1YBX1_pS102MMP11NDRG1CTNNB1APODPARP1CD163FSCN1ASPNRBM3GLI1
Genes (24): APOD, RBM3, FSCN1, CLDN3, AR, KRT18, PGR, ESR1, YBX1, PARP1, KRT8, NDRG1, GLI1, KRT6A, CTNNB1, KRT6B, CDH1, BCL2, ASPN, KRT17, KRT5, CD163, MMP11, ERBB2

Column: 41598_2021_96340_MOESM3_ESM.xlsx-Supplemental_Table_2-Unnamed_1
Caption: tumor tissue, and studies with fewer than 100 patients were excluded. After these restrictions, 5**3**  Supplementary Information 3
Genes (57): SNCG, MKI67, ANLN, NDRG1, TP53, SLC7A5, RAB27B, KRT6B, CCNB1, ASPN, SRA1, CEACAM5, BCL2, BAG1, ESR1, SSRP1, CLDN7, APOD, SERPINE1, CDH1, TOP2A, YBX1, PARP1, KRT6A, CDH3, KRT18, CLDN3, CLDN4, SLC3A2, CEACAM6, CD44, EGFR, KRT5, GLI1, PGR, ERBB4, CTNNB1, AR, ALDH1A1, KRT8, MMP9, GATA3, ERBB2, HDAC6, ARPIN, CD274, KRT17, CD163, GRB2, STARD10, RBM3, CCNE1, GSTM1, MMP11, MDC1, FSCN1, FOXA1
